Gene lists read by software from the paper's tables and supplementary files (Rummagene). Names were converted to human gene symbols, whatever the organism studied; row order is not kept.

Genes (27): THYN1, HOXB9, WIZ, YBX1, GATA1, PURB, ZNF768, PURA, SP3, ZC3H8, ZFP91, HMG20A, RBPJ, CTCF, HMGA1, ATF7, FOXK1, LIN28B, CREB1, NR2C2, ZNF787, ZNF687, ATF2, JUND, YBX3, ZNF24, HOXB4
Column: v1.xml-Table_1-Gene

Paper: PMC13534945
